Paper: PMC8766482
Gene lists read by software from the paper's tables and supplementary files (Rummagene). Names were converted to human gene symbols, whatever the organism studied; row order is not kept.

Column: 41467_2021_27935_MOESM7_ESM.xlsx-Figure_4B-Unnamed_2
Genes (45): ABCA4, ACAD10, APOE, ARHGAP21, BEST1, C3, CD63, CFH, CFI, CNN2, COL10A1, COL4A3, COL8A1, CST3, CX3CR1, DCN, DDR1, EFEMP1, ELOVL4, FBLN5, FILIP1L, HIC1, HMCN1, IER3, LPL, LSS, MMP2, MMP3, MYRIP, PARP12, PILRA, PLTP, RDH5, RLBP1, SLC16A3, SLC16A8, SOD2, TGFBR1, TIMP2, TIMP3, TLR4, TMEM97, TRPM3, VEGFA, VTN
